Gene lists read by software from the paper's tables and supplementary files (Rummagene). Names were converted to human gene symbols, whatever the organism studied; row order is not kept.

Genes (18): DNMT3A KMT2C ABL1 RB1 ELN TP53 PHKG1 ERBB2 NF2 MET CDK12 SBDS IL2 ROS1 CTSG PDE4DIP HIP1 FAM20C
Column: supp_mcs.a001263_SuppTable_S8.xlsx-Supplementary_Table_S_8C-Unnamed_0
Caption: Supplemental Material

Genes (29): SNAI1 BRCA1 FANCI TWIST1 ORC3 ATM RAD51D POLR2A ROS1 CDKN2A BRCA2 NEK9 MDC1 SNAI2 TERF2 CCNE1 ZEB1 VIM CDH2 TWIST2 ATR CCND1 CHEK1 TP53 CDK12 CDH1 FN1 ZEB2 ERBB2
Column: supp_mcs.a001263_SuppTable_S8.xlsx-Supplementary_Table_S_8D-Unnamed_0
Caption: Supplemental Material

Genes (203): BMAL1 CCDC40 METRNL PVALEF DLG2 BPTF KLHDC8A ANO1 FBLN1 NKAIN1 ITGAE ZNF750 MLLT6 ZFR2 SBK3 MGAT5B CD34 AGBL4 TRPM5 BMP8B HIVEP3 SYNGR1 GSTP1 PPP6R2 SMOC2 PPFIA1 DRD4 SPAG6 FAAP100 FOXK2 MRPL58 PLK3 MUC6 SLC38A12 MAP3K3 ZNF787 THRA SCGB2B2 CSMD1 SLC5A9 UNK TRABD2B SPI1 RTN4RL1 TBC1D22A KIF19 LRP5 TH PLPP3 DSCAML1 IRF3 CHMP6 NOVA2 CYB5R3 PIK3R6 PICALM RNH1 RBFOX3 DNAH17 SSC5D SLC8A2 CD5 KIRREL3 IYD SLC38A10 HEXD MKNK1 TSPAN32 RIMS3 TIE1 ZNF577 TBCD CYB5R5 SLC17A7 BAIAP2 PARVB NFIA MACROD1 PIK3R3 RPTOR KANK4 PRDM16 FADS3 TMEM53 PLXNB2 MUC5AC GRAMD1B CSF3 BCAS3 TFAP2E STIP1 TOP3B SRCIN1 ZNF766 SLC25A10 WNT11 ALG12 VCF1 BRSK2 NXN NUP85 SSBP3 NOX4 ZNF420 PTDSS2 TAFA5 FRMD1 BMP8A MB FAAH PARVG KRTAP5-10 SDK2 TTC4 SERGEF IGSF9B SHANK2 CD81 JUP RPS6KB2 PIP4K2B PPARA KCNQ4 PPIE SIPA1L3 CUEDC1 RSPH14 OMA1 MUC2 COL9A2 PHF21B THAP7 CCND1 EPB41 ZC3H7B MYO7A MRC2 LRP8 CLTCL1 PTPRF SLC26A11 TEN1 TTYH2 TMEM61 NTM GRIN2C SHANK3 FADS6 ASGR2 PRSS23 ARHGAP8 MOB2 EMSY RAB40B IL17REL OBSCN MYEOV ELSPBP1 NCF4 MYBPC3 SUN2 ACOT11 MAPK11 ZNF160 CHRNA6 TMEM126A PLXDC1 GLIS1 MSI2 DUSP22 TSPAN10 C1QTNF1 CACNG2 RNF213 LSP1 PRR5 LMTK1 KCNQ1 SLC22A9 IGF2 GARIN5A DISC1 HEYL CCDC57 IL2RB OSBPL5 RIC8A AKAP1 SNAP47 PDK2 QTGAL LDLRAD1 BICRA CRELD2 ST3GAL3 KRT32 CDK12 TENM4 PRDM11 SBK2 CELSR1 BAHCC1 FGGY
Column: supp_mcs.a001263_SuppTable_S7.xlsx-Supplementary_Table_S7_B-Unnamed_5
Caption: Supplemental Material

Genes (13): NIPA2 ARFGEF3 AOAH USP42 PPM1L OXR1 C8orf34 ACTA2 KDM2A TGFBR3 GPR132 MAL2 TYMP
Column: supp_mcs.a001263_SuppTable_S4.xlsx-Supplementary_Table_S4-Unnamed_37
Caption: Supplemental Material

Genes (7): SASH1 LONP1 NDUFB2 TMEM14B PTPN23 PLAG1 NRG3
Column: supp_mcs.a001263_SuppTable_S4.xlsx-Supplementary_Table_S4-Unnamed_38
Caption: Supplemental Material

Genes (144): CANX LOXHD1 WDR12 PLPPR2 MYRF NFASC PCDH17 KHK VAV3 POP1 PARP4 PPP1R13L TM2D3 SH3PXD2A SIGLEC10 ASB3 COL4A1 MINK1 MSC MADCAM1 RHBDF1 BCR GUCY2D ZNF814 TAS2R30 PKD1L1 TNFRSF19 ANKRD13C L1CAM DSP BRSK2 MUC6 RHPN1 RP1 ITPR1 KRT36 SLC38A7 KBTBD3 ZNF324 AGR2 CACNA1C SNAPC4 FBXO38 NCKAP5L RTL5 KIF13A ALKBH5 RHPN2 CIITA MIMS1 DNAH11 ZNF598 TSACC BDP1 JPH2 CECR2 DNMT3A TCHP ANKRD34A MIB2 SLC5A9 CLDN23 ZNF584 CDC73 G6PC2 WDR55 ATOH8 PRDM16 KRTAP1-3 TENM2 CDK12 MYO16 BHLHE22 CHST6 CYP4F2 WWP2 KRTAP4-7 EVL MUC16 PNOC CACNA1H RAB11FIP3 PTBP1 VPS29 ZNF285 SFXN5 ESRRA LRP6 DDX23 OR6K2 ZNF587 SLC25A36 PNPLA6 KRT8 HRH3 EMC1 CDC27 WDR20 SEC14L4 CFAP251 FBXL20 CXXC1 FMOD TEX14 SPECC1 RPS14 TMEM198 TMEM127 METRNL MYT1L FLNA LIN7A ZNF32 CUL7 SORBS2 FARP1 RAB40A MTCH2 TMEM53 MYO18B TBX20 IPO13 TEP1 MYO18A SHOX2 WIZ MIER3 MYH7 PDE4B KRTAP9-9 MRPS22 PHACTR4 KLF11 SF3A2 NEB CACNA1I ZNF711 FBXO21 KAT2A ABI2 MGAM KIF1A KRT31 ZBED8
Column: supp_mcs.a001263_SuppTable_S3.xlsx-Supplementary_Table_S3_A-Unnamed_5
Caption: Supplemental Material

Genes (39): ITGA2 LMO7 MAP3K15 WBP11 TOP2B ATP5PF ACSM3 TP53 DRC9 MGAM WDR48 KIF5B CAPN14 GRIN3B LRRN1 TENM1 SUFU HERC6 FGF12 KCNK15 TEX15 ADGRE3 AKAP4 KDM2B INPP5D NEGR1 INCA1 APOB PI15 LEKR1 LMNB1 KLHL3 ENPP1 SPICE1 RMND5B ADAMTS13 SMAD9 ACO1 DNAH10
Column: supp_mcs.a001263_SuppTable_S3.xlsx-Supplementary_Table_S3_B-Unnamed_5
Caption: Supplemental Material

Genes (459): SHOC1 CACNG7 HOXC10 ZNF423 ESRRB NCOR1 UMODL1 DKK2 CDYL GABRA1 CSMD2 GNAO1 RNF38 PLXDC2 FAF1 MARCHF1 ALOX12B STAC SPPL3 LRMDA NREP CACNA1A PLPPR1 IL1RAPL1 EGFR SPATA13 MOB3B TIAM2 TNS4 GSE1 BCAS3 RIGI ATP10A SEMA3F TSHZ2 PELI1 KIAA1217 ETFDH PTPRD PIP5K1C KLF12 ZMAT4 SNTG2 ZNF114 TRIM5 ADAMTS19 DPYSL5 EPHA2 RBFOX3 NTNG2 TDP1 NMNAT2 MTIF3 SLCO1A2 GATB TP53 BANK1 C16orf95 KLHDC1 PARP11 KCND2 CDH13 MX1 PCIF1 KIF17 DLX6 ARHGAP10 ANO2 SDK1 THSD4 NAMPT HMOX2 KCNMA1 ANAPC5 KLHL14 PRDM16 LGR6 IL6 TMEM123 CECR2 MLN TGM3 ROPN1L KLHL29 PLCG2 EIPR1 SLC1A3 GPLD1 DLGAP1 SNAP47 RPA1 SMIM21 MARCHF8 POU2F2 ADAM19 GRM7 ADK SHC1 KBTBD11 GTF2F2 P2RY6 C1orf21 RBM38 NFIB MDGA2 CARS1 MACROD2 APBA2 GCN1 ALK PRKCE IGF1R TPRG1 FMN1 BCL3 MELTF IGSF5 SORCS3 PDLIM5 RUNDC1 KLC1 PLD4 MGAT5B KLHL1 WWOX EPAS1 CAMK4 UTRN EPHA5 PTPRG CUX2 MELK TCF3 MALRD1 ELF1 SNX13 UGP2 GALNT13 ACAA2 CDH12 CCDC34 KIF21A CDH22 TMEM132D ADAMTSL5 PTPN3 TMEM266 FAM168A ELMO2 GABRG2 RBM39 ABCG1 SPATA16 TMC5 RNF212 VCAN SIRT2 CNTN5 CA12 PDGFC PPP3CA ZNF385D BMP5 TSPAN8 RAPGEF4 MYOM1 PITPNA FHIP1A RPTOR RASSF3 TSPAN4 NEBL RANBP17 CEP112 KYNU USP48 ART1 MPPED2 LIN52 LSAMP SLC43A2 FBXW7 RDH13 FHL2 RPGR MYO3A BBC3 LEPR DUSP10 CALD1 STARD9 PLCXD3 RBM33 SULF2 FMN2 NIPAL3 TMEM232 SHC4 FHIT THSD7A SLAIN1 CCDC180 RTN1 LRRTM4 CWC27 TRUB2 LRRC7 SUMF1 MAMLD1 CNTNAP2 MGST1 SNX29 TLK2 TPO ANK3 DPP10 MET CDKAL1 ADAM12 PPP2R1A KCNJ15 THSD7B BCOR ZNF454 KCNS3 IFRD1 ZFP36L2 PPP6R3 GPC6 AGBL1 EPB41L1 LINGO2 DCLRE1C ST6GALNAC5 ARMC3 FGD3 NNAT MYOM2 SHC2 PDPK1 POU2F1 HDGFL3 LYPLA1 XPO6 NGEF FRMD4A EMP2 TIMP3 IL6R KCNN2 ERC2 TTC31 RHBDL3 DAB1 FNDC10 TMEM59 CNTN4 MYT1L KDR MACROD1 PXDNL PDSS2 SEMA3A PDS5B ANK1 CFAP221 TPST1 PON2 PHC3 SLCO3A1 ENPP2 GDF10 HIPK2 FEZ1 TMEM163 KDELR1 MED12L RIMS2 RBFOX1 CFAP299 MYO5B DAGLA LHFPL6 PCDH15 IL4I1 HAAO PIP4P1 CCL21 DGCR6 PRKAR2B ODAD2 PHF2 MTDH PAQR5 EIF4B DLC1 PLCE1 SBNO1 SEC22C TMEM41A PSMA6 FCRL3 EMCN AGXT2 HOXC6 FAM168B KATNA1 KCNK5 PTP4A1 SNTB1 ZFPM2 ADAMTSL1 NMNAT3 EOLA2 SNX1 RPRD1A NAV2 SLC13A3 UQCRC1 STXBP5L GRB10 UBAC2 SOS1 NBEA TTC7B GABRB3 GRK1 SMOC2 CTNNA3 STK32B SNX3 FAT4 CSMD1 DOK6 P3H2 ABCA12 SIAH1 PEX14 PRIMA1 TBC1D22A PTPRT UBE2R2 TRPM2 CDADC1 TBX20 GPR19 GAS2 ATOSA SGCZ PLXND1 VDR SLC12A4 MAML2 TAPT1 MAN1A2 R3HCC1 OSBP2 RBM20 PLXNC1 PPP2R5E TRPM8 GPC5 FBLN7 CNOT1 DNAJB11 THBS4 ARHGAP35 TMEM117 ASB7 ACACA PXDN CAMK2D TNRC6B UBAP2 MACC1 VPS26C GRIA4 SCRT2 GPR137B FBLN5 RPS6KA2 GXYLT2 GASK1A ARHGEF33 SRP14 KCTD1 SOX6 SYT13 NFIC SLC17A8 TEK KCNK10 SEMA3D PBX3 STAG2 PREX1 BCAP31 DIDO1 LPL TBPL2 EPHA8 PLAGL1 GNB1L ELK3 LARGE1 DGAT2 ARHGAP28 SYNJ1 ROR2 NTM HPSE2 ALCAM PLXNB2 ACTR3 TPD52L1 TASP1 SLC20A1 DCC TRIM2 SLC2A7 FGF14 BZW2 ENO2 PTPRN2 OR8K5 CCDC85C FAM20C SLC6A5 KLRG2 TMEM131 ANK2 RNF44 KCNQ3 GAD1 DRC7 PRKN FREM2 GPAM SGSM2 GABRB1 CADM1 KRT20 SDK2 FGFRL1 POF1B ACSM1 KCTD7 LRFN5 GALNT8 OXR1 EFR3B SDC4 UBE2M DYNC1I1 EME1 HROB ZNF695 DOCK10 NDUFA12
Column: supp_mcs.a001263_SuppTable_S5.xlsx-Supplementary_Table_S5_B-Unnamed_5
Caption: Supplemental Material

Genes (363): RIC1 NAV2 NLRP7 IL10 GOT1L1 FASN SHISA9 SHROOM4 DDX23 CRISPLD1 SOX15 PATJ MUC17 GPNMB LIN7A KEL HAO1 KBTBD3 APOB COL8A1 MAP1A NCAM1 TAPT1 CACNA1I TKFC RSF1 OR52M1 IREB2 RHOBTB1 CHRD CRCT1 DCAF8L2 AKAP8L JPH3 SBDS LYZL2 LRGUK CACNA1H PLCH1 PAX1 RHEX FAM20C STK11IP PDE4DIP MSC DAGLA AHNAK MEGF6 FLYWCH1 CNGA4 PHLDB3 LAMB2 SFTPB CTSG CDH18 SP6 GALNT11 LONP1 KIRREL2 ADCY8 PHLPP1 COX7B2 TRPC7 MKRN2OS PRKCI EGR2 ABCC1 MYRF MFRP PIK3C2A PGLYRP2 RAB11FIP3 C2CD2L DNASE1L3 CHTF18 ZNF800 ZNF343 C2CD3 ARHGEF17 SLCO5A1 PHKG1 NF2 CKAP4 SDC3 COPB1 PRAMEF4 TFCP2L1 CUL9 SLC36A2 FSHR DNAI3 SH3PXD2A PTPRT ELN APOBEC3C FRYL RUSC1 INSR KMT2C STAMBP MED15 ICAM5 ACSL5 CYB561 BCLAF1 FAM110D CECR2 ERBB2 ADD1 CDK12 C19orf18 ELMOD3 FBXL19 RAB1A PHKA2 LAMB1 CCDC18 AKAP1 SLITRK1 FAM186A ATP13A2 TMTC1 LRRC8C AGR2 NXNL1 CEBPE LGR4 CLDN23 MYH7 RYR2 PCSK9 CEP89 DOCK2 COL5A1 PTGER4 MOGAT3 LSR AMT CLU RPE65 WDR43 ADRB3 IPO13 MYO18B MAP3K20 ZAN UNC13B NLRP11 MRPL45 FOS ROS1 IL2 MRC1 CTNND1 PKD1L1 SLC8A2 WDR73 PRKAG3 METRNL RPS14 EPHB2 GOLGA5 SMARCA2 TMPRSS7 OGFOD2 CSTF3 ST8SIA2 KRR1 IQGAP2 ARAP3 HELZ2 ARAP2 SLC5A9 THSD1 UTP20 DNAJC11 ALPK2 RAB40A COQ6 ASGR1 MAGI3 RAB4A SLC22A9 IMPG1 WNT11 YKT6 VEPH1 LTBP4 SPG11 RSRC2 C10orf71 CEP164 KRT36 MUC19 ADAMTS10 IRX1 KCND3 KRT31 CIITA ZNF584 RASAL2 MEGF8 ANKRD34A PLEKHG7 FNDC3B PHF3 GSDMB NPAP1 DCDC1 CYTH4 DOCK7 DOC2A PTCRA NEB GJB2 CYP11B2 ARHGEF33 LOXHD1 DAB2IP KIDINS220 MYO5B PTPN21 OSBPL3 RADIL ZNF83 PRPF40A PEX10 YLPM1 OTOP1 LRIF1 CDK5RAP3 ADAMTSL1 ZBED8 ABI2 DPYD SPHK2 FLG LRRC7 CPAP OR13H1 PTPN1 OR51G2 CDCA7 OR2L3 TGM1 SALL1 GCN1 KRT16 POLR1F NFASC TTC21B OR2AT4 LAMA1 EPS8 CHRNB4 FOXC2 DNAH11 SERAC1 PLXNB2 PPP6R3 SLC43A3 RIMS2 DNMT3A WDR35 IHH TRAM2 LRRTM2 GRIPAP1 APLF G6PC2 ADCY2 MINDY2 NUP160 WDR89 GRHL3 USH2A CHPF2 MUC2 CA2 PPM1J SCD5 ZIC1 PRR14L CD6 BHLHE22 MAST2 FLNB TOR2A ITPR1 DNAJC5 ARHGAP30 SLC6A11 MUC6 KCNN3 TP73 PARVA ZNF335 PTCH2 FLG2 HIP1 SACK1E TET1 TTN SLC7A6OS ZNHIT2 MST1R FARP1 MST1 VCP NAV1 ZSWIM4 FOXB2 JAKMIP2 TTC8 CNTRL MKLN1 CBS OR51I2 SYNE3 PCARE DACT2 DMBT1 CCM2 NEBL ENTREP2 SMOX FBXO21 OR13C3 ACO1 ZNF71 EPX PARP3 DYRK1B SOS2 LHPP ADAR TWSG1 HERC6 RPL23 ETFB SLC35G6 USP54 CBY2 MAP3K5 DAPK1 ABRAXAS1 HRNR IDE SPTBN4 RTL5 PTPRF KRTAP9-3 PSG4 LAMP3 HNRNPF DPF2 SYNE1 ZNF804B MINK1 TDP1 ECEL1 TENM4 ZNF625
Column: supp_mcs.a001263_SuppTable_S5.xlsx-Supplementary_Table_S5_C-Unnamed_5
Caption: Supplemental Material

Genes (13): IL2 HIP1 PDE4DIP ERBB2 CIITA DNMT3A SBDS ROS1 CDK12 KMT2C NF2 GOLGA5 ELN
Column: supp_mcs.a001263_SuppTable_S5.xlsx-Supplementary_Table_S5_C-Unnamed_15
Caption: Supplemental Material

Genes (12): GCN1 ZNF335 GTF3A ATP10A MET TP53 P3H2 PLXNB2 RPGR KDELR1 GRIN3B RIGI
Column: supp_mcs.a001263_SuppTable_S5.xlsx-Supplementary_Table_S5_D-Unnamed_5
Caption: Supplemental Material

Genes (19): SBDS CTSG ELN RB1 PDE4DIP ERBB2 FAM20C DNMT3A ROS1 CIITA TP53 CDK12 KMT2C HIP1 PHKG1 IL2 ABL1 NF2 MET
Column: BiswasMCS001263.nxml--Gene
Caption: (NM_020223:c.1181T>G; p.L317R), and CTSG (NM_001911:c.263C>T; p.A76T), and no indels were common to both genomes (**Table 1**)  Summary of significant nonsynonymous mutations in the lung tumor and metastatic lymph nodeABL1CDK12CIITACTSGDNMT3AELNERBB2FAM20CHIP1IL2METMLL3NF2PDE4DIPPHKG1RB1ROS1SBDSTP53

Paper: PMC5111000
